Paper: PMC9674258
Source: Rummagene, which extracts columns of genes from supplementary tables. Genes are given as human symbols even where the study used another organism, and not in the table's order.

Column: pnas.2203491119.sd11.xlsx-Dataset_S11-Unnamed_1
Genes (138): ADNP, ARID1B, ARID2, ASH1L, ASXL1, ASXL3, ATP1A3, ATP6V1A, AUTS2, BRAF, CACNA1A, CAMTA1, CASK, CDK13, CERT1, CHAMP1, CHD3, CHD7, CHD8, CLCN4, CLTC, CREBBP, CSNK2A1, CTCF, CTNNB1, CUL3, DDX3X, DEAF1, DHDDS, DNMT3A, DSCAM, DYNC1H1, DYRK1A, EBF3, EEF1A2, EFTUD2, EHMT1, EP300, FBN1, FBXO11, FBXW7, FOXP1, GABRA1, GABRB2, GABRB3, GATAD2B, GNAI1, GNB1, GNB2, GRIN2B, H1-4, H3-3A, HDAC8, HECW2, HNRNPK, HNRNPU, KANSL1, KAT6A, KAT6B, KCNB1, KCNQ2, KDM5B, KDM6A, KIDINS220, KIF1A, KMT2A, KMT2D, KMT2E, KMT5B, KRAS, MAP2K1, MAP3K7, MBD5, MECP2, MED13, MED13L, MEF2C, MSL2, MYT1L, NAA15, NALCN, NEXMIF, NFIA, NFIX, NSD1, NSD2, ODC1, PABPC1, PBX1, PDHA1, PHF21A, PHIP, PIK3CA, POGZ, PPM1D, PPP1CB, PPP2R1A, PPP2R5D, PSMC5, PTEN, PTPN11, PUF60, QRICH1, SATB2, SCN1A, SCN2A, SCN8A, SET, SETBP1, SETD5, SIN3A, SLC2A1, SLC6A1, SMARCA2, SMARCA4, SMC1A, SON, SOX5, SPEN, SPTAN1, SRRM2, STXBP1, SYNGAP1, TAOK1, TBL1XR1, TCF4, TLK2, TRIO, TRIP12, USP9X, WAC, WDR26, WDR37, WDR45, ZC4H2, ZEB2, ZMYND11, ZNF292

Column: pnas.2203491119.sd02.xlsx-Dataset_S2-Dataset_S2_De_novo_enrichment_analysis_in_siblings_n_5_241; pnas.2203491119.sd02.xlsx-Dataset_S2-Unnamed_2
Genes (9): CEP20, CLEC2D, DDX43, FAIM, LGALS8, NMI, PKD1L2, RNF13, SLFN12L

Column: pnas.2203491119.sd03.xlsx-Dataset_S3-Dataset_S3_De_novo_enrichment_analysis_in_NDD_patients_n_46_612; pnas.2203491119.sd03.xlsx-Dataset_S3-Unnamed_2; pnas.2203491119.sd06.xlsx-Dataset_S6-Dataset_S6_Significance_overview_of_the_LC615_NDD_candidate_genes; pnas.2203491119.sd06.xlsx-Dataset_S6-Unnamed_2; pnas.2203491119.sd06.xlsx-Dataset_S6-Unnamed_36; and 2 more
Genes (615): AAAS, ABCA5, ABL1, ACOXL, ACTL6B, ACVR2A, ADAM32, ADARB1, ADISSP, ADNP, AFF3, AFF4, AFG3L2, AGO1, AGO3, AGO4, AKR1C4, AKT1, AKT3, AMIGO1, AMTN, ANK2, ANKRD11, ANKRD17, ANKRD27, ANKRD40, ANP32D, AP1G1, AP5M1, APOBEC2, ARCN1, ARF1, ARF3, ARHGAP35, ARHGEF25, ARHGEF33, ARHGEF9, ARID1A, ARID1B, ARID2, ARID4A, ARIH1, ASH1L, ASIC3, ASXL1, ASXL2, ASXL3, ATG5, ATL1, ATN1, ATP1A2, ATP1A3, ATP2B2, ATP6V1A, AUTS2, BCOR, BICD2, BLTP2, BRAF, BRPF1, BRSK1, BSDC1, BTBD16, C14orf39, C3AR1, CA10, CACNA1A, CACNA1C, CACNA1E, CACNA1G, CAMK2A, CAMK2G, CAMK4, CAMTA1, CAPRIN1, CASK, CBL, CBLL1, CBX5, CCDC7, CDC42, CDC42BPB, CDH24, CDK13, CDK8, CDKL5, CDKN2AIP, CELF2, CENPU, CEP164, CEP295, CEP85L, CERT1, CFAP90, CGGBP1, CHAMP1, CHD2, CHD3, CHD4, CHD7, CHD8, CLASP1, CLCN4, CLTC, CNGB3, CNKSR2, CNOT3, COG4, COL3A1, COL4A1, COL6A1, CPA6, CPNE1, CPSF7, CPZ, CREBBP, CRIM1, CSDE1, CSE1L, CSMD1, CSNK1E, CSNK2A1, CSNK2B, CTCF, CTNNA2, CTNNB1, CTNND1, CTR9, CUL3, CXXC1, CYFIP2, CYP27C1, DCAF10, DCSTAMP, DDB1, DDX23, DDX3X, DDX6, DEAF1, DHDDS, DICER1, DLG4, DLL1, DNAH14, DNAH6, DNM1, DNM1L, DNMT3A, DPF2, DPYSL5, DSP, DYNC1H1, DYRK1A, EBF3, EEF1A2, EFTUD2, EGLN2, EGR3, EHMT1, EIF3G, EIF4G2, EML6, ENOX1, EP300, ERF, ERI1, ETF1, EXT1, EZH2, FAM149B1, FARS2, FBN1, FBXL22, FBXO11, FBXO28, FBXO8, FBXW7, FGF12, FGFR1, FGFR2, FGFR3, FOXP1, FOXP2, FOXRED1, FRA10AC1, FREM3, FRMD5, FUT7, FXYD5, G3BP2, GABRA1, GABRB2, GABRB3, GABRG2, GALNTL5, GARNL3, GATA3, GATAD2B, GDF11, GDI1, GET4, GFAP, GGNBP2, GLI3, GLRA1, GLYR1, GMNC, GNAI1, GNAO1, GNAS, GNB1, GNB2, GPHN, GPR162, GPR173, GPR4, GREB1L, GRIA1, GRIA2, GRIN1, GRIN2A, GRIN2B, GSK3B, H1-2, H1-3, H1-4, H2AC6, H2AC8, H3-3A, H4C11, H4C5, H4C8, HDAC2, HDAC4, HDAC8, HEATR5A, HECW2, HHATL, HIVEP2, HK1, HMGXB3, HNRNPD, HNRNPK, HNRNPU, HRAS, HSD17B10, HUWE1, IDE, IFIH1, IK, ILF2, INPP5K, IQSEC2, ITGA6, ITPR1, IZUMO1, JAG1, JPH3, KANK2, KANSL1, KAT6A, KAT6B, KAT8, KCNA1, KCNA2, KCNB1, KCNC1, KCND3, KCNE2, KCNH1, KCNK3, KCNK9, KCNMA1, KCNQ2, KCNQ3, KCNT1, KCNT2, KDM3B, KDM4C, KDM5B, KDM5C, KDM6A, KDM6B, KIDINS220, KIF11, KIF1A, KIF2A, KIF5C, KLF7, KLHL25, KMT2A, KMT2B, KMT2C, KMT2D, KMT2E, KMT5B, KRAS, LAMP2, LDB1, LEO1, LMBRD2, LMNB2, LOXHD1, LPAR1, LRP10, LRRC1, LRRD1, LRRK2, LZTR1, MAGEB2, MAP2K1, MAP3K12, MAP3K7, MAPK1, MAPK8IP3, MARCHF4, MARK2, MAST1, MAST3, MAVS, MBD5, MCM6, MECP2, MED12, MED13, MED13L, MEF2C, MEF2D, MEIS2, MFN2, MGA, MIB1, MIDEAS, MKX, MMGT1, MN1, MORC1, MPHOSPH10, MRPS12, MSH6, MSL2, MTIF2, MTOR, MYO1E, MYO3A, MYOF, MYT1L, NAA10, NAA15, NALCN, NARS1, NCOA2, NDUFB11, NEUROG3, NEXMIF, NF1, NFATC4, NFE2L1, NFE2L2, NFIA, NFIB, NFIX, NIPBL, NKIRAS2, NONO, NOS1, NOS3, NPR3, NPVF, NR3C2, NR4A2, NSD1, NSD2, NTRK2, NUDCD1, NUDCD2, NWD2, NXPE4, ODC1, OGT, OPHN1, OR10H1, OR2T8, OR4A16, OR5B3, OR5K4, OTX2, PABPC1, PAFAH1B1, PAK1, PALD1, PAPOLG, PAPSS2, PAX5, PBX1, PCBP2, PCDH19, PCGF2, PCK2, PDCD5, PDE4D, PDHA1, PFKFB2, PFKM, PHC3, PHF12, PHF21A, PHF5A, PHF6, PHIP, PIEZO2, PIK3CA, PIK3R1, PIK3R2, PLAG1, PLAU, PLCG2, PLEKHH2, PLEKHO1, PLP1, PNLIPRP2, POGZ, POLR3B, POM121L2, PPFIBP2, PPIP5K2, PPM1B, PPM1D, PPP1CB, PPP2CA, PPP2R1A, PPP2R2B, PPP2R5D, PPP3CA, PRDM10, PRKAR1B, PRKCE, PRKD1, PRKD3, PRPF18, PRPF8, PSMB2, PSMC5, PSMD12, PSPH, PTCH1, PTCHD1, PTEN, PTPN11, PTPRD, PTPRR, PTPRT, PUF60, PUM3, PYDC2, QRICH1, RAB5C, RAC1, RAC3, RAF1, RALA, RBM14, RESF1, RFX3, RGS2, RIF1, RIT1, RNF17, RNF20, RORA, RORB, RPS6KA3, RTF1, RYR2, SAMD9, SATB1, SATB2, SCN1A, SCN2A, SCN3A, SCN8A, SENP2, SERPINB11, SET, SETBP1, SETD1A, SETD2, SETD5, SF3B1, SF3B2, SIN3A, SIRPA, SKI, SLC13A2, SLC16A2, SLC18A3, SLC19A3, SLC2A1, SLC39A12, SLC39A8, SLC5A12, SLC6A1, SMARCA2, SMARCA4, SMARCB1, SMARCC2, SMARCD1, SMARCE1, SMC1A, SMC3, SNRNP200, SON, SOS1, SOX5, SPAST, SPEN, SPOP, SPRY1, SPRY2, SPTAN1, SPTBN1, SRCAP, SRP54, SRPRA, SRRM2, SRSF1, SRSF11, STAG1, STAG2, STON1-GTF2A1L, STX1B, STXBP1, STYK1, SULT6B1, SUPT6H, SVIP, SYNCRIP, SYNGAP1, SYT1, TAB2, TAF1, TAF6, TAOK1, TBCEL, TBL1XR1, TBR1, TCEAL1, TCF12, TCF4, TCF7L2, TEX10, TFAP2A, TFAP2B, THUMPD3, TLK2, TM9SF4, TMEM106B, TMEM165, TNPO2, TNPO3, TNRC6A, TNRC6B, TOPAZ1, TRAF7, TRIM66, TRIO, TRIP12, TRPC4, TRRAP, TSC1, TTC21A, TUBGCP4, TXLNG, U2AF2, UBTF, UGGT2, UNC80, UPF1, UPF3B, USP7, USP9X, VAMP2, VCP, VWDE, WAC, WDFY3, WDFY4, WDR26, WDR37, WDR45, WFS1, XPO1, YES1, YWHAG, YY1, ZBTB18, ZBTB20, ZBTB34, ZC4H2, ZEB2, ZFAT, ZFHX3, ZMIZ1, ZMYM2, ZMYND11, ZMYND8, ZNF107, ZNF200, ZNF215, ZNF292, ZNF438, ZNF483, ZNF644, ZNF740, ZYG11A

Column: pnas.2203491119.sd08.xlsx-Dataset_S8-Dataset_S8_Genes_with_significant_burden_of_dnLGD_and_dnMIS_variants_in_NDD_patients_n_46_612
Genes (53): ADNP, AGO1, ARID1B, ARID2, ASXL1, ASXL3, ATP1A3, ATP6V1A, BRAF, CACNA1A, CACNA1G, CERT1, CHD3, CLCN4, CSMD1, CTNNB1, DEAF1, DNM1, DYNC1H1, DYRK1A, EEF1A2, GABRA1, GABRB2, GATAD2B, GNB1, GRIN2B, HECW2, HUWE1, ITPR1, KCNB1, KCNQ2, KIF1A, KMT2A, LRRK2, MTOR, NALCN, PABPC1, PIK3CA, PLCG2, PPM1D, PPP2R1A, PTPN11, RYR2, SCN8A, SETD5, SLC6A1, SMARCA2, SMARCA4, SNRNP200, SPTAN1, TRIO, TRRAP, WAC

Column: pnas.2203491119.sd04.xlsx-Dataset_S4-Dataset_S4_De_novo_enrichment_analysis_in_DD_patients_n_31_052; pnas.2203491119.sd04.xlsx-Dataset_S4-Unnamed_2
Genes (511): ABCC9, ABL1, ACTA1, ACTL6B, ACVR2A, ADNP, AFF3, AFF4, AFG3L2, AGO1, AGO4, AK2, AKT1, AKT3, AMIGO1, ANKRD11, ANTXR2, AP1G1, ARCN1, ARF1, ARHGAP35, ARHGEF25, ARHGEF40, ARID1A, ARID1B, ARID2, ARID4A, ARIH1, ASH1L, ASIC3, ASXL1, ASXL2, ASXL3, ATG5, ATL1, ATN1, ATP1A2, ATP1A3, ATP2B2, ATP5F1A, ATP6V1A, ATP6V1B2, AUTS2, BCAS3, BCOR, BICD2, BLTP2, BMPR2, BOD1L1, BRAF, BRCA2, BRPF1, CACNA1A, CACNA1C, CACNA1E, CACNA1G, CACNA1S, CAD, CAMK2D, CAMK2G, CAMK4, CAMTA1, CAPRIN1, CASK, CBL, CBLL1, CBX5, CCDC146, CD36, CDC42, CDC42BPB, CDK13, CDK8, CDKL5, CEP164, CEP85L, CERT1, CHAMP1, CHD2, CHD3, CHD4, CHD7, CHD8, CLCN4, CLTC, CNKSR2, CNOT1, CNOT3, CNTRL, COG4, COL4A1, COL6A1, CREBBP, CSE1L, CSNK2A1, CSNK2B, CTCF, CTNNA2, CTNNB1, CTNND1, CUL3, CXXC1, CYP27C1, DCAF10, DDB1, DDX23, DDX3X, DDX6, DEAF1, DERL1, DHDDS, DLG4, DNAH12, DNAH14, DNAH6, DNM1, DNM1L, DNMT3A, DOCK9, DPF2, DPYSL5, DSP, DYNC1H1, DYRK1A, EBF3, EEF1A2, EFTUD2, EGLN2, EGR3, EHMT1, EML6, ENTREP2, EP300, ERAP1, ERF, ERI1, EXT1, EZH2, FBN1, FBN2, FBXO11, FBXO28, FBXO8, FBXW7, FGF12, FGFR1, FGFR2, FGFR3, FOXP1, FOXP2, FOXRED1, FSHR, FUT7, G3BP2, GABRA1, GABRA3, GABRB2, GABRB3, GABRG2, GALNTL5, GATA3, GATAD2B, GDF11, GET4, GFAP, GLI3, GMNC, GNAI1, GNAO1, GNAS, GNB1, GNB2, GPR173, GRIA2, GRIN2A, GRIN2B, GSK3B, H1-2, H1-3, H1-4, H2AC6, H2AC8, H2BC5, H3-3A, H4C11, H4C5, HCN1, HDAC2, HDAC3, HDAC4, HDAC8, HEATR5A, HECW2, HIVEP2, HK1, HNRNPK, HNRNPU, HRAS, HSD17B10, HUWE1, IFIH1, IK, IMPDH2, IQSEC2, ITPR1, JAG1, KANK2, KANSL1, KAT6A, KAT6B, KAT8, KCNA1, KCNA2, KCNB1, KCNC1, KCNC4, KCND3, KCNE2, KCNH1, KCNK3, KCNK9, KCNMA1, KCNQ2, KCNQ3, KCNT1, KCNT2, KDM1A, KDM3B, KDM5B, KDM5C, KDM6A, KDM6B, KIDINS220, KIF11, KIF1A, KIF2A, KIF5B, KIF5C, KITLG, KLF7, KMT2A, KMT2B, KMT2C, KMT2D, KMT2E, KMT5B, KRAS, LMBRD2, LOXHD1, LZTR1, MAGEB2, MAP2K1, MAP3K12, MAP3K7, MAPK8IP3, MARK2, MAST1, MAST3, MBD5, MECP2, MED12, MED13, MED13L, MEF2C, MEIS2, MFN2, MGA, MIB1, MIDEAS, MMGT1, MN1, MPZ, MSI1, MSL2, MTCL3, MTIF2, MTOR, MYCN, MYO1E, MYO3A, MYT1L, NAA10, NAA15, NALCN, NARS1, NCOA2, NDUFB11, NEXMIF, NF1, NFATC4, NFE2L1, NFE2L2, NFIA, NFIX, NIPBL, NONO, NOTCH2, NPVF, NR4A2, NR6A1, NSD1, NSD2, NTRK2, NUCLEOLIN, NWD2, ODC1, OGT, OPHN1, OR10H1, OR4A16, OR5B3, OR5K4, OTX2, PABPC1, PACC1, PAFAH1B1, PAK1, PALD1, PAPSS2, PBX1, PBX3, PCBP2, PCDH19, PCGF2, PCK2, PDCD5, PDE4D, PDHA1, PFKFB2, PHF12, PHF21A, PHF5A, PHF6, PHIP, PIAS2, PIK3CA, PIK3R1, PIK3R2, PIP5K1C, PLAU, PLCG2, PLOD3, PLP1, POGZ, POLR3B, POM121L2, PPFIA2, PPM1D, PPP1CB, PPP2CA, PPP2R1A, PPP2R2B, PPP2R5D, PPP3CA, PRDM10, PRKAR1A, PRKAR1B, PRKCE, PRKD1, PRKD3, PRPF18, PRPF8, PSAT1, PSMB2, PSMC5, PSMD1, PSPH, PTCH1, PTCHD1, PTEN, PTPN11, PTPRD, PUF60, PYDC2, QRICH1, RAB5C, RAC1, RAF1, RALA, RBMS3, RESF1, RIF1, RIT1, RORA, RORB, RPS6KA3, RYBP, RYR2, SAMD9, SATB1, SATB2, SCN1A, SCN2A, SCN3A, SCN4A, SCN8A, SDCBP, SELL, SERPINB11, SET, SETBP1, SETD1A, SETD2, SETD5, SF3B1, SF3B2, SH3GLB2, SIN3A, SIRPA, SKI, SLC13A2, SLC16A2, SLC18A3, SLC19A3, SLC2A1, SLC39A8, SLC5A12, SLC6A1, SMARCA2, SMARCA4, SMARCB1, SMARCE1, SMC1A, SMC3, SNAP25, SON, SOS1, SOX5, SPAST, SPEN, SPOP, SPRY2, SPTAN1, SPTBN1, SRCAP, SRP54, SRRM2, SRSF1, STAG1, STAG2, STK38, STON1-GTF2A1L, STX1B, STXBP1, SUPT16H, SUPT6H, SVIP, SYNGAP1, SYT1, TAB2, TAF1, TAOK1, TBL1XR1, TCEAL1, TCF12, TCF4, TCF7L2, TFAP2A, TFAP2B, TLK2, TMEM106B, TMEM63B, TNPO3, TNRC6B, TRAF7, TRIM41, TRIM66, TRIO, TRIP12, TRPC4, TRRAP, TSEN2, TUBGCP4, TXLNG, U2AF2, UBTF, UNC80, UPF1, USP7, USP9X, VAMP2, VCP, VWDE, WAC, WDR26, WDR37, WDR45, WDR5, WFS1, YES1, YWHAE, YWHAG, YY1, ZBTB18, ZBTB20, ZBTB34, ZC4H2, ZEB2, ZFHX3, ZMIZ1, ZMYM2, ZMYND11, ZMYND8, ZNF148, ZNF200, ZNF207, ZNF292, ZNF483, ZNF644, ZNF740, ZYG11A

Column: pnas.2203491119.sd05.xlsx-Dataset_S5-Dataset_S5_De_novo_enrichment_analysis_in_ASD_patients_n_15_560; pnas.2203491119.sd05.xlsx-Dataset_S5-Unnamed_2
Genes (133): ABCA5, ACOXL, ADAM32, ADNP, AGO1, AGO4, AKR1C4, AMTN, ANK2, ANKRD27, AP5M1, ARHGEF9, ARID1B, ASB17, ASH1L, BTBD16, C14orf39, C1orf105, C6orf52, CCDC7, CENPU, CEP85L, CERT1, CFAP90, CHD2, CHD8, CLCN4, CNGB3, CNTLN, COPA, CPA6, CPZ, CSDE1, CTCF, CTNNB1, CUL3, DCSTAMP, DDX3X, DEAF1, DLG4, DNMT3A, DSCAM, DYNC1H1, DYRK1A, EBF3, FAM149B1, FOXP1, FRA10AC1, FXYD5, GGNBP2, GRIN2B, HELZ, INTS2, JKAMP, KCNQ3, KDM4C, KDM5B, KDM6A, KMT2A, KMT5B, KRT34, LRP10, LRRC1, MBD5, MECP2, MED13, MED13L, MEF2C, MKX, MORC1, MPHOSPH10, MROH2B, MYT1L, NAA15, NALCN, NCOA2, NEUROG3, NF1, NPR3, NPVF, NR4A2, NUCB2, NUDCD1, NUDCD2, OR2T8, PABPC1, PAPOLG, PAX5, PBX1, PCDH19, PHF12, PHF21A, PIK3CA, PLAG1, POGZ, PPM1B, PPP3CA, PRKD3, PSMD12, PTEN, PTPRR, PUM3, RALGAPB, RFX3, RNF17, RORB, RTF1, SATB2, SCN1A, SCN2A, SENP2, SETD5, SLC6A1, SLF1, SMARCC2, SPAST, STPG2, STXBP1, SYNGAP1, TAF6, TAOK1, TBL1XR1, TBR1, TLK2, TMPRSS15, TNPO3, TRIP12, TSC1, TTC21A, VWDE, WAC, WDFY3, ZNF233

Column: pnas.2203491119.sd09.xlsx-Dataset_S9-Dataset_S9_De_novo_enrichment_analysis_in_male_patients_n_29_704; pnas.2203491119.sd09.xlsx-Dataset_S9-Unnamed_1
Genes (385): AAAS, ABAT, ABCA13, ABCA5, ACOXL, ADAM32, ADISSP, ADNP, AGO1, AGO4, AKT3, ANK2, ANKRD11, AP5M1, APOBEC2, ARF1, ARF3, ARHGEF9, ARID1A, ARID1B, ARID2, ARID4A, ASH1L, ASXL1, ASXL2, ASXL3, ATP1A3, ATP6V1A, AUTS2, AXIN2, BICD2, BRAF, BRWD3, BSDC1, BTBD16, C14orf39, C8A, CA10, CACNA1A, CACNA1G, CAMK2G, CAMK4, CAMTA1, CAPRIN1, CASK, CBX5, CCDC7, CDC42BPB, CDK13, CDKL5, CEP85L, CERT1, CFAP90, CGGBP1, CGRRF1, CHAMP1, CHD2, CHD3, CHD4, CHD7, CHD8, CLASP1, CLCN4, CLHC1, CLTC, CNGB3, CNOT1, CNOT3, COG4, COL3A1, COL4A1, COL6A1, CPA6, CPNE1, CPT1B, CREBBP, CRIM1, CSDE1, CSNK2A1, CSNK2B, CTCF, CTNNB1, CTNND1, CUL3, DCAF10, DCSTAMP, DDB1, DDX6, DEAF1, DHDDS, DLG4, DNAH6, DNM1, DNMT3A, DPF2, DSP, DYNC1H1, DYRK1A, EBF3, EEF1A2, EEF2, EFTUD2, EGLN2, EHMT1, EIF4G2, ELOVL1, ENOX1, EP300, ERF, EZH2, FABP4, FAM149B1, FBN1, FBXO11, FBXW7, FGFR1, FGFR2, FGFR3, FOXP1, FOXP2, FRA10AC1, GABBR1, GABRA1, GABRB2, GABRB3, GATA3, GATAD2B, GATB, GDPD4, GFAP, GIGYF1, GNAI1, GNB1, GNB2, GRIA2, GRIN2A, GRIN2B, GSK3B, H1-2, H1-4, H3-3A, H4C11, H4C5, HACE1, HDAC2, HDAC4, HEATR5A, HECW2, HK1, HMGXB3, HNRNPD, HNRNPK, HNRNPU, HUWE1, IDI2, IK, ITGA6, ITPR1, JKAMP, JPH3, KANSL1, KAT6A, KAT6B, KCNB1, KCNC4, KCND3, KCNH1, KCNH7, KCNK3, KCNQ2, KCNQ3, KDM1A, KDM4C, KDM5B, KDM6A, KDM6B, KIDINS220, KIF11, KIF1A, KLHDC2, KLHL27, KMT2A, KMT2B, KMT2C, KMT2D, KMT2E, KMT5B, KRAS, LAMB1, LOXHD1, LRP10, LRRC1, LRRK2, LZTR1, MAP2K1, MARK2, MAST1, MAVS, MBD5, MECP2, MED13, MED13L, MEF2C, MEIS2, MIB1, MN1, MORC1, MPHOSPH10, MSL2, MTOR, MYO1E, MYT1L, NAA15, NALCN, NCOA2, NEXMIF, NF1, NFE2L1, NFE2L2, NFIA, NFIX, NONO, NOS1, NR4A2, NSD1, NSD2, NTRK2, NUDCD2, NXPE4, ODC1, OR2T8, OR4A16, OR5B3, PABPC1, PBX1, PBX3, PCBP2, PCGF2, PCK2, PHF12, PHF21A, PHIP, PIEZO2, PIK3CA, PIK3R1, PIK3R2, PKD1L2, PLAG1, PLAU, PLCG2, POGZ, POLR3B, POM121L2, PPA2, PPM1D, PPP1CB, PPP2CA, PPP2R1A, PPP2R5D, PPP3CA, PRKD1, PRKD3, PRPF18, PRPF8, PSMC3, PSMC5, PSMD12, PSPH, PTCH1, PTCHD1, PTEN, PTPN11, PTPRM, PUF60, QRICH1, RAC1, RAF1, RALA, RBM14, RFX3, RIF1, RNF17, RNF20, RORB, RPS6KA2, RPS6KA3, RTF1, RYR2, SAMD9, SATB1, SATB2, SCN1A, SCN2A, SCN3A, SCN8A, SERPINE2, SET, SETBP1, SETD2, SETD5, SF3B1, SIN3A, SIRPA, SKI, SLC13A2, SLC16A2, SLC2A1, SLC39A8, SLC6A1, SLFN12L, SMARCA2, SMARCA4, SMC1A, SON, SOS1, SOX5, SPAST, SPEN, SPRY1, SPRY2, SPTAN1, SPTBN1, SRP54, SRPRA, SRRM2, STAG1, STXBP1, STYK1, SULT6B1, SVIP, SWSAP1, SYNCRIP, SYNGAP1, SYT1, TAB2, TAF1, TAOK1, TBCEL, TBL1XR1, TCF12, TCF4, TCF7L2, THUMPD3, TIPE3, TLK2, TM9SF4, TMEM165, TNPO3, TNRC6A, TNRC6B, TOPAZ1, TRAF7, TRAPPC11, TRIO, TRIP12, TRPC4, TRRAP, TTF2, TUBGCP4, U2AF2, UBTF, UPF1, UPF3B, USP9X, VAMP2, VWDE, WAC, WDFY3, WDR26, WDR37, WDR45, XPO1, YWHAG, ZBTB18, ZBTB20, ZBTB39, ZC3H8, ZEB2, ZFAT, ZMYM2, ZMYND11, ZNF200, ZNF292, ZNF438, ZYG11A

Column: pnas.2203491119.sd10.xlsx-Dataset_S10-Dataset_S10_De_novo_enrichment_analysis_in_female_patients_n_16_530
Genes (276): ABL1, ACTA2, ADNP, AGO1, AKR1C4, AMIGO1, ANKRD11, AP1G1, ARF1, ARHGAP35, ARHGAP42, ARHGEF25, ARID1B, ARID2, ASH1L, ASXL1, ASXL2, ASXL3, ATL1, ATP1A3, ATP6V1A, AUTS2, BCOR, BRAF, BRPF1, CABP7, CACNA1A, CACNA1C, CACNA1E, CACNA1G, CAMK2B, CAMK2G, CASK, CBL, CBLL1, CDC42, CDK13, CDK8, CDKL5, CDKN2AIP, CERT1, CHAMP1, CHD2, CHD3, CHD4, CHD7, CHD8, CLCN4, CLTC, CNOT3, COL4A1, CREBBP, CSMD1, CSNK2A1, CTCF, CTNNB1, CUL3, DDX3X, DEAF1, DHDDS, DLG4, DLL1, DNAH14, DNM1, DNM1L, DNMT3A, DPF2, DSP, DYNC1H1, DYRK1A, EBF3, EEF1A2, EFTUD2, EGR3, EHMT1, EIF4G2, EML6, EP300, ERI1, EXT1, FBXO28, FGF12, FLRT3, FOXP1, FOXP2, G3BP2, GABBR2, GABRA1, GABRB2, GABRB3, GABRG2, GALNT18, GATAD2B, GET4, GLI3, GNAI1, GNAO1, GNAS, GNB1, GNB2, GRIA2, GRIN2A, GRIN2B, H1-4, H2AC8, H3-3A, H4C5, HCN1, HDAC8, HECW2, HINFP, HIVEP2, HNRNPK, HNRNPU, HRAS, HUWE1, IQSEC2, ITPR1, KANSL1, KAT6A, KAT6B, KCNA1, KCNA2, KCNB1, KCNC1, KCND3, KCNH1, KCNMA1, KCNQ2, KCNT2, KDM5B, KDM5C, KDM6A, KIF1A, KLF7, KMT2A, KMT2C, KMT2D, KMT5B, KRT84, LZTR1, MAGEB2, MAP2K1, MAP3K7, MECP2, MED12, MED13, MED13L, MEF2C, MEIS2, MGAT5, MIB1, MN1, MPZ, MSL2, MTIF2, MYT1L, NAA10, NAA15, NCOA2, NEXMIF, NF1, NFE2L2, NFIA, NFIX, NIPBL, NPVF, NR4A2, NSD1, NSD2, ODC1, OR4A16, OTX2, PABPC1, PAK1, PAPOLG, PAPSS2, PCDH19, PDHA1, PFKFB2, PHF21A, PHF6, PHIP, PIAS2, PIK3CA, PIK3R1, PKD1L2, POGZ, PPM1D, PPP1CB, PPP2R1A, PPP2R5D, PPP3CA, PRKAR1A, PRPF40A, PTEN, PTPN11, PUF60, PUM2, PYDC2, QRICH1, RAB5C, RELN, RESF1, RIT1, RORA, RORB, RPS6KA3, SAMHD1, SATB2, SCN1A, SCN2A, SCN8A, SET, SETBP1, SETD1A, SETD2, SETD5, SIN3A, SLC2A1, SLC6A1, SMARCA2, SMARCA4, SMARCE1, SMC1A, SMC3, SON, SOX5, SPAST, SPEN, SPOP, SPTAN1, SPTBN1, SRCAP, SRRM2, SRSF1, SSH2, STAG1, STAG2, STON1-GTF2A1L, STX1B, STXBP1, SYNGAP1, SYT1, TAB2, TAOK1, TBL1XR1, TCF4, TCF7L2, TET2, TFAP2A, TLK2, TMEM42, TRAPPC14, TRIO, TRIP12, TSC2, TXLNG, UBTF, UNC13B, UNC80, UPF1, USP7, USP9X, VWDE, WAC, WDR26, WDR45, YY1, ZBTB18, ZC4H2, ZEB2, ZMYND11, ZNF292, ZNF483, ZNF644

Column: pnas.2203491119.sd10.xlsx-Dataset_S10-Unnamed_2
Genes (277): ABL1, ACTA2, ADNP, AGO1, AKR1C4, AMIGO1, ANKRD11, AP1G1, ARF1, ARHGAP35, ARHGAP42, ARHGEF25, ARID1B, ARID2, ASH1L, ASXL1, ASXL2, ASXL3, ATL1, ATP1A3, ATP6V1A, AUTS2, BCOR, BRAF, BRPF1, CABP7, CACNA1A, CACNA1C, CACNA1E, CACNA1G, CAMK2B, CAMK2G, CASK, CBL, CBLL1, CDC42, CDK13, CDK8, CDKL5, CDKN2AIP, CERT1, CHAMP1, CHD2, CHD3, CHD4, CHD7, CHD8, CLCN4, CLTC, CNOT3, COL4A1, CREBBP, CSMD1, CSNK2A1, CTCF, CTNNB1, CUL3, DDX3X, DEAF1, DHDDS, DLG4, DLL1, DNAH14, DNM1, DNM1L, DNMT3A, DPF2, DSP, DYNC1H1, DYRK1A, EBF3, EEF1A2, EFTUD2, EGR3, EHMT1, EIF4G2, EML6, EP300, ERI1, EXT1, FBXO28, FGF12, FLRT3, FOXP1, FOXP2, G3BP2, GABBR2, GABRA1, GABRB2, GABRB3, GABRG2, GALNT18, GATAD2B, GET4, GLI3, GNAI1, GNAO1, GNAS, GNB1, GNB2, GRIA2, GRIN2A, GRIN2B, H1-4, H2AC8, H3-3A, H4C5, HCN1, HDAC8, HECW2, HINFP, HIVEP2, HNRNPK, HNRNPU, HRAS, HUWE1, IQSEC2, ITPR1, KANSL1, KAT6A, KAT6B, KCNA1, KCNA2, KCNB1, KCNC1, KCND3, KCNH1, KCNMA1, KCNQ2, KCNT2, KDM5B, KDM5C, KDM6A, KIF1A, KLF7, KMT2A, KMT2C, KMT2D, KMT5B, KRT84, LZTR1, MAGEB2, MAP2K1, MAP3K7, MECP2, MED12, MED13, MED13L, MEF2C, MEIS2, MGAT5, MIB1, MN1, MPZ, MSL2, MTIF2, MYT1L, NAA10, NAA15, NCOA2, NEXMIF, NF1, NFE2L2, NFIA, NFIX, NIPBL, NPVF, NR4A2, NSD1, NSD2, ODC1, OR4A16, OTX2, PABPC1, PAK1, PAPOLG, PAPSS2, PCDH19, PDHA1, PFKFB2, PHF21A, PHF6, PHIP, PIAS2, PIK3CA, PIK3R1, PKD1L2, POGZ, PPM1D, PPP1CB, PPP2R1A, PPP2R5D, PPP3CA, PRKAR1A, PRPF40A, PTEN, PTPN11, PUF60, PUM2, PYDC2, QRICH1, RAB5C, RELN, RESF1, RIT1, RORA, RORB, RPS6KA3, SAMHD1, SATB2, SCN1A, SCN2A, SCN8A, SEPTIN2, SET, SETBP1, SETD1A, SETD2, SETD5, SIN3A, SLC2A1, SLC6A1, SMARCA2, SMARCA4, SMARCE1, SMC1A, SMC3, SON, SOX5, SPAST, SPEN, SPOP, SPTAN1, SPTBN1, SRCAP, SRRM2, SRSF1, SSH2, STAG1, STAG2, STON1-GTF2A1L, STX1B, STXBP1, SYNGAP1, SYT1, TAB2, TAOK1, TBL1XR1, TCF4, TCF7L2, TET2, TFAP2A, TLK2, TMEM42, TRAPPC14, TRIO, TRIP12, TSC2, TXLNG, UBTF, UNC13B, UNC80, UPF1, USP7, USP9X, VWDE, WAC, WDR26, WDR45, YY1, ZBTB18, ZC4H2, ZEB2, ZMYND11, ZNF292, ZNF483, ZNF644
